Gene lists read by software from the paper's tables and supplementary files (Rummagene). Names were converted to human gene symbols, whatever the organism studied; row order is not kept.

Genes (1522): SLC39A6, LRPPRC, CLIP1, B3GAT3, GGT6, ERBB3, MAPT, SACK1F, HNRNPA1, PICK1, ADGRE2, RFESD, CXCL10, ULBP1, ZHX1, PNPLA3, PRKAB2, MARVELD3, ZNF165, RAB11FIP4, EPHA6, GRHL2, PTPRN2, MPIG6B, ZNF512, SPHK1, KANK1, SHOC1, DCTN4, ZNF317, ZMAT2, EPB41L4B, AIP, ECM2, USP21, CDK5RAP1, KLHL17, CENPS-CORT, LLGL2, RPS20, TUT1, ZP3, VPS37D, PDCD2L, NOAZFP, DBI, MTHFD2, CFAP263, PPP1R16B, RNF138, SAA1, TAMM41, MCRIP2, UBE2D2, SLC2A11, DFFB, PWWP2B, KHDC1, GFOD2, RPS6KB1, RWDD2B, JADE2, ANO4, TOMM40L, SPATA2L, DDX28, RPL18A, TMEM79, ALDH3A2, TTC17, TRIM41, LSM11, FAM117B, TMEM209, HRCT1, ALKBH4, WDR55, PHOSPHO2, PABPC1L, SLC25A22, SCN11A, ADORA2B, NDUFA9, SAR1B, BOD1, ACBD6, APOM, RPL37, ABCA5, ZNF18, ACLY, USP19, POLL, TYW3, ANKDD1B, C19orf18, HS6ST1, GIN1, PKIB, STARD5, POLR2F, ZNF608, PSTPIP2, PAN2, IL1RN, PRPH, ZNF287, PSORS1C1, STN1, FAM169A, PHAX, RECQL5, GJB5, NEURL4, ZNF354B, B4GALT4, TSSK3, FBF1, RAD50, REXO4, TP53, MT1F, KLK8, APOBR, ZNF74, SLC68A1, DCAF7, NXPH4, ULK3, SPRR4, SLC25A28, NOP10, ZNF684, PPP1R27, ARHGEF39, FAHD2A, LRSAM1, GPR108, DTWD2, MPG, FNBP1L, XAB2, SLC27A3, FHAD1, HSPBAP1, MBTD1, ZUP1, FAU, HYAL3, TLR2, TLR1, KLF13, RPS13, IL20RB, ZKSCAN4, ZNF7, ID3, SEC31B, PPCDC, GNPDA1, GSDMC, DNAJA3, TMEM38A, GPLD1, CCDC112, GTF3A, CHD5, ZNF814, XPOT, KCTD3, PLD2, PGGT1B, PRDM12, MEF2B, MAP2K5, MDH2, CIAO3, CHP2, ZNF30, MMP28, CMTM4, TAF4B, PWWP2A, MRPS31, SLC35A4, ANKRD10, RPS19BP1, ABHD16A, UBR2, ZNF205, P3H4, ANKRD49, MTX2, TLL2, FABP5, TAF1D, KAT8, LYPD6B, BCR, TMCO6, CHMP4C, MAGI1, CD200R1, LMTK1, PIK3C2G, TIA1, TCAP, POLR2G, TEX19, MARCHF9, NDUFA8, MRPL54, MATCAP2, RNF123, SSUH2, MRPL47, TUSC2, LPCAT1, MGME1, TREX2, ZNF627, RDH16, ARMC7, NSUN6, TRIM29, FGFBP3, TRIM65, SELENOO, SERP1, ADGRV1, MAU2, SREK1, IKZF3, GLMN, ANKAR, C22orf39, ENTPD2, GALNT14, SEMA5B, DAND5, ABHD5, SMIM7, CDHR3, FBXO9, STK16, POLI, DPAGT1, ADRA1A, MRPL46, ASCC2, COA1, P2RY11, KLHL2, CFAP298, NT5DC2, MRPL50, KLF4, ZBTB48, THG1L, MMP25, ERGIC1, MSH3, NDUFB5, ZNF266, NFS1, GRHL1, SLC5A1, CFAP68, GUCY2D, ALDH1L2, FBXO44, SLC11A1, ZNF682, NKAPD1, UBTD2, CIAPIN1, NDUFA6, PET100, CIAO1, ESCO1, MIF4GD, GATAD2A, FNBP4, COBL, ARMC12, IFRD1, AXIN2, B4GALT2, IMMP2L, SREBF1, SYNGR2, RNF43, MRPL21, BTN3A2, IFNE, KLC4, FCSK, KRT25, KLHL32, S100A12, POC1B-GALNT4, TMEM101, CSF1R, FOXH1, ALKAL2, TXNRD3, CD9, MRPL19, PAFAH1B1, TREML1, KCNK17, C6orf15, OTUD3, SCRN2, ZNF14, UQCRH, SMAD5, NECTIN4, KIAA2013, AP1M2, F11R, RPRD1A, RPL7, TMEM102, TANGO6, BORCS5, VGLL4, PGAP2, B4GALNT2, LAMA2, SIAE, HSD17B6, AP1S1, SIN3B, ELMO3, TXN2, NDUFAF2, ZBED8L, OSBPL10, FIGN, MT1X, IL20, MIEF1, OVGP1, HSPB1, PLPBP, EXOSC7, ZNF343, EIF2B5, RFX7, FIS1, RPL41, AVIL, GAREM1, FAM184A, EEF1AKMT2, COX6A1, TMEM52, HNRNPA0, IFNB1, RPS21, RPP25L, KIAA1328, MICB, FDPS, SMYD4, EMB, CAMTA2, SLC47A2, PPM1L, TRPV1, CABIN1, NBEA, LYRM1, NLGN4Y, DDB2, ACP3, LETMD1, TBC1D2, EXOSC2, CYP4X1, PCDHGA10, SP8, TSSK6, EXOSC5, CYB561, SETDB2, SETD9, DDX10, FBXO16, NUDT5, GYG1, COQ5, GPR143, TAT, D2HGDH, ARHGAP25, ZNF197, COA4, STX8, TRIB3, ZDHHC24, POGLUT2, FFAR2, IGSF3, HDDC3, IPO13, DYM, PPA1, ELP3, EIF3J, ACSS2, SHPK, PPM1D, UTP6, LIMCH1, ANGPT4, PPL, SEMA3E, PNISR, PSD4, ALDH1B1, COX5B, EIF4A2, COX6C, MESP2, WNT2B, NSUN5, NIPAL2, NFYB, NDFIP1, CAMLG, PREPL, ABHD14B, ALOX15B, LYPLA2, TRABD, POR, ALOX12, USE1, INHA, AK2, SDHB, CRLF1, NSUN4, ATP5F1E, ARL10, C11orf42, FAM110C, ITGB1BP2, WDR4, CDC42BPG, FOXO1, PARPBP, SPTSSB, CCL22, TUBAL3, SMKR1, INS-IGF2, STAT5B, HSD11B1L, AFMID, BPGM, ZSCAN16, SLC26A6, SLC25A17, UPK1B, ZNF763, PCSK6, RNF44, SLITRK4, LUC7L2, DTWD1, ATPAF2, XXYLT1, EPHA1, ZNF286A, KDM4B, LHX3, BIVM, PLPP2, BCL11A, TATDN1, CDC40, APC, CALB1, MTMR3, ARRDC3, TXNL4B, SLC6A11, PTGR3, LTAP1, UQCRC2, TFEB, VDR, PGS1, CDH4, ZNF184, KIF26B, SLC1A3, TRMT10C, BNIPL, RNF208, C5orf24, FAT2, AARS1, ZNF85, MIER2, EXOSC1, SBK1, FASTKD1, PRPSAP2, ADH6, B9D1, FUT3, PIK3R3, PPT2, TGFBR3L, FAM131A, LRP8, TRIM27, CCDC57, KRT4, PRPF38A, GRIA1, CIAO2B, IDH3B, LIPG, CXCR1, NHSL3, RAB25, GJB3, SDF2L1, RSRP1, CDC23, RAB3D, MEST, ZNF354A, RPS15A, JMJD4, TMEM42, MTFR1, TXNIP, PTPN4, CCDC138, NT5DC1, SCAI, AKAP8L, CTPS2, BBS12, SHPRH, MAP2, TLE5, ARPC1A, CMBL, NIPSNAP3B, C9orf152, IP6K3, ARK2C, SLC25A26, MYCL, MIIP, ZNF485, VWCE, B3GNT5, CSNK1A1, FBXL8, AMACR, RPS25, SULF2, IL27RA, CLHC1, SUCLG1, UNC45A, DECR2, RHOT1, KIAA1671, ZFP57, PITPNB, GLRX, GRK7, RRAD, RPL22L1, IFT20, R3HDM4, ZNF133, GSTO2, PFAS, CAMKK2, APOBEC3C, SLC25A23, ACBD4, MPDU1, XTBD1, ANAPC10, PPP2CA, PGLYRP3, TMEM80, KCNJ11, ZFP64, ZNF282, B3GNT4, MRPL57, TYW2, YJU2, ZCCHC9, SINHCAF, ZCCHC10, ZNF618, UBLCP1, CDKN1B, DVL2, ZNF136, KANSL2, RASSF6, FCHO2, BFSP1, C12orf76, MRPS17, BTN3A1, LGALS2, RNF13, RPL5, ISL1, NAALADL2, TRMT10B, SH3TC2, ACAP1, TRIM4, CISD3, MRPL40, EGFL8, AASDHPPT, CD93, TAF8, TRIP10, TENT2, ATPAF1, HOXC10, RPL17, EZH1, C17orf100, ELOB, RSL24D1, ACAD11, H2AC13, PCP2, PPT1, AK4, ZNF121, TKT, ABCF3, ZNF563, TIMM8B, MTFMT, PTGES2, NAT9, SNRNP48, ANKRD23, CAST, PHETA2, NIPSNAP1, TENM4, SH2D3C, NHERF1, MDN1, ANKRD2, RPS9, RBM22, NACA, MZT2A, CLPX, ESD, KDM2B, TMEM131L, MXI1, USP28, EPCAM, DECR1, PLA2G4B, MAML3, KDM6B, FBXO45, GPATCH3, MAZ, ZFC3H1, RNF8, CCNH, HES4, SRD5A3, ESRRG, CEP83, DCAF8, TUBD1, AGER, CCL27, EEFSEC, NKD2, JMY, COMTD1, XG, PCDHB3, OCEL1, RABGGTB, KIAA1958, FASN, TESMIN, SOX11, NUFIP1, DDX11, TACSTD2, RBCK1, CPNE7, PARP16, CLNS1A, ZFAND1, RAD17, CBLC, PEX11B, MRPS5, PCCA, SLURP1, RPS3, TMEM141, GMPR, ZNF346, CASQ2, PITPNC1, SLC44A5, PCDHGA8, NR4A2, S100A7A, SLC29A2, RPL32, FEM1B, MYT1L, SP6, CCND3, GNL3, S100A7, ARHGAP8, NUS1, GPBP1, PGLYRP4, GAA, CDC37L1, BBS2, MACROD1, ARFRP1, NIPAL4, PCYT2, TNNI1, PPIE, PPDPFL, BHLHA15, SYNGAP1, HASPIN, PTCD3, PKHD1L1, TMED3, ZNF440, SRFBP1, FKBP8, TSPAN13, FAM53C, ACOX2, DCAF17, TPPP, GAS2L1, STARD10, TET3, ASIC1, GALK1, CCNB2, SLC7A5, ZNF506, FAM8A1, MRPL28, HILPDA, SCNM1, FAM185A, LRRC47, ST3GAL4, PUS3, TSC22D3, SYP, TTC27, NLRX1, DPH1, CRB3, NAE1, EIF4A3, KAZALD1, C6orf132, GVQW3, RAB26, ATG9A, SOWAHC, DRAM2, TRAF7, HDHD3, ANKRD54, TRAF4, PDRG1, LRIG3, PITPNM3, MTSS1, MARCO, RHBDD3, MRGBP, UBE2B, C2CD3, PRR5, COMMD2, ALG3, DUSP10, ZNF691, PANK1, CENPP, EPX, PRUNE1, RIC1, ZNF2, ACTR5, KIF27, AKAP19, DEMA1, TPK1, MMAA, LRATD2, TNPO2, TEX264, TOR3A, SYTL1, STOM, TBCCD1, RMDN1, ETFDH, SLC38A9, MIS12, ADGRL1, IGFL2, NUDT22, ABLIM3, BSG, CEBPD, ZNF211, CPEB3, PLA2G4A, ATP8B1, TPST2, BKGD, MAP2K2, SENP6, TRIM23, CACNG4, HES6, ADPRM, MAD2L1BP, MRNIP, PPM1J, GRHPR, SLC48A1, DNAL4, UTP23, FZD5, SPSB3, C17orf58, PAIP2, COA5, SEC11C, CFAP58, DBNDD2, HPS4, PPM1F, CRYBB3, GRB7, FYCO1, CD164L2, PPIL3, CCNG1, SEC14L2, COLEC11, RPS17, ATP1B3, GSTA4, HSCB, PLS1, RARS1, CCDC66, GPS2, RPF1, NSMCE4A, ZNF558, MAB21L3, FTSJ3, TMEM259, COX5A, PRCD, BICDL1, PTRH2, AUP1, SLC22A5, PRDX6, MAT2B, OVOL1, MYB, S100A9, DHRS11, TIGD6, PELP1, RRP12, RPAP2, PTPRZ1, NOXO1, ZPR1, HMGN4, SGSM2, VAMP2, EIF3K, ITPA, DRD2, PEX6, DDN, BRD8, FAF2, NME3, AGR2, CLINT1, POLR3D, PIGF, MON1A, ATIC, PUS1, AGGF1, CYP4B1, ZNF394, CDR2L, C9orf85, ECI1, RHPN1, CRBN, SLC44A2, DTNB, IL16, HEXB, IK, SMPD3, TMPRSS7, NOP2, SPATA32, MTUS2, TRIM14, SORD, AK3, NDUFC1, SAP30, ZNF589, SLC27A4, BCL2L11, RAB27B, CETN3, RTTN, FRA10AC1, TBL2, SLC35H1, SPTBN2, ERCC5, STMN3, CPT2, PRDM15, POGLUT1, GAPDHS, CNOT8, RAB30, SNRPD3, MTHFSD, CNTROB, ECHDC3, CEP68, HBA1, SEMA3G, CDPF1, MMACHC, ST7L, TBL3, RNF175, SIL1, INTS9, PSMG4, HOOK2, TSEN2, SMIM26, DERA, CHAF1A, IGSF9, TRIM66, MGAM, TRAPPC13, SEPSECS, HMGXB3, ERRFI1, FAM133B, FAM114A2, RPL38, TBX1, MMP11, CXCL9, SMARCD2, MRPS11, ATF4, DEAF1, ZNF562, UBL7, MRM1, ZSWIM7, VDAC1, DMRTA1, MMAB, PALB2, ZNF429, TLCD1, PRKX, NCKIPSD, PRELID2, L3MBTL3, ARHGEF37, MED31, C5orf63, SPNS1, RGL4, MOGS, DEPDC4, FAM13A, ELFN1, SUGP2, SRRD, CAMSAP3, MGP, BICDL2, NAGPA, LRFN1, SRP68, CEP95, ZNF431, FOXN1, C2orf15, RBM34, CNBP, AIG1, MKNK2, ALAS1, SF3A2, GPATCH4, LAMTOR3, PEX12, VEGFA, RFXANK, COMMD1, ERMP1, UQCC3, FAM219B, IGIP, PRKAG1, TRIT1, AKAP10, DELE1, FBXW11, AGPAT3, FAM222B, FECH, GLIPR1L2, ZNF177, UBAC2, MBOAT1, VN1R1, RASSF5, ATP1A1, ATP9B, FBXL22, BBC3, MRPL15, KRT15, ETS2, ZBTB7C, CDH20, CHD1, INO80B, SLC36A1, SFT2D3, FAM50B, PDCD11, COG8, ANKRD46, KNOP1, UTY, KRT71, SLX9, RPUSD1, SRP19, LDLRAD3, ERCC8, PAIP2B, ZNF714, SMC6, PLA2G6, SMIM15, RMND5A, RNF139, USP43, TMTC4, BCAS3, NLGN4X, RGS19, NDUFAF4, DDX55, CSNK1G2, RTN4R, SLC41A3, LTO1, TDG, RPL37A, NHP2, MVD, PPIP5K1, AUNIP, POLR3E, PREB, ITGB4, SLC25A12, LY6G6C, NDUFAF1, PGPEP1, YBX3, C15orf61, PBX4, ZNF689, TPD52L1, MIB2, GP1BA, MYH3, SPIRE1, ZSCAN4, QTRT1, MCF2L, CCNA1, MAP2K7, CHD3, ARHGAP24, HDIP1, SLC6A6, FRK, TSKU, PROCR, ESRRA, HESX1, LDLRAP1, DNASE2, C15orf62, POFUT3, TMPRSS11E, FBXL6, AVPI1, ZNF671, SAP30L, C1QTNF3, LNX1, CARD14, DEPTOR, TOP3B, LRP5, UBXN1, BTG2, NME1-NME2, MAP4K1, OMA1, RBM38, INTU, PDIK1L, ZC3H8, CD160, SLC22A13, N4BP3, SMIM8, RNF224, PHF23, EVPL, AKAP1, EPB41, SNX18, KIF21A, FGL1, ZKSCAN5, UTP4, GTF2IRD1, TNNT2, APEH, ZFYVE19, SKIC3, VWA3B, ANKHD1, RORC, GID4, SIK1, ATP6V1G2, ZNF540, GRTP1, PARP8, ANTKMT, SAXO2, RNF135, SLC15A2, TMT1A, SAT1, ACADSB, MUCL3, STAC3, CFAP144, DHRS9, SUCLA2, PDZD9, ACTN2, FAM220A, AIMP2, OVOL2, NADK2, WFIKKN1, FAM135A, CRYGC, SHLD2, ATG4B, KBTBD7, LAMTOR4, TNFSF9, AGAP4, HYAL1, FAIM2, TNFAIP8, SOX7, PSORS1C2, RPTN, ZNF519, RXFP4, SLC34A3, RIOK2, CELSR2, FAN1, H3-3B, MAPDA, TTI2, UQCC5, RFNG, ZNF426, ITGA2, RPS2, RPL7A, PEX11G, TUBGCP4, RCC2, CCDC117, COL21A1, PAM, TMEM231, DAPP1, FAM174A, MTREX, ZNF593, REEP5, SNX5, TMEM186, MED9, SPOUT1, RAB11FIP1, ZNF852, CAPNS2, GPM6A, IFNL1, AOPEP, KRT2, PCDHGA11, ZNF436, ACSL1, MXRA8, UBALD2, PCGF1, NDUFA10, ULK2, ZBTB7B, ELOVL7, C6orf141, NPEPL1, NUDT9, ZNF512B, ZNF75A, MT2A, DSC2, RGL2, FBXO22, KPNA5, DUSP1, TRMU, AKR7A2, ACACA, ATP5PD, RPL26L1, WDR41, RDH10, ENOSF1, CUTC, CADM2, CALML5, CPSF4, ENTPD3, NDUFB4, SMAD1, CDH16, TRPS1, SOX4, OXSM, ARHGAP26, UFSP2, SPAG7, NAPB, HSPG2, HORMAD1, ZNF555, ZNF700, TMEM69, ADRA1B, PPID, EFCAB12, SCD, NDUFB8, CFAP97, PTK6, NARS1, ARHGAP11B, ABCC5, IL36RN, ZNF789, KREMEN2, DMXL1, S100A13, COQ9, ABCA4, HLA-DPB1, MAN2B1, PPP1R1B, C1QL4, SWSAP1, WLS, JUNB, DEPDC7, PPWD1, MIOS, ELMOD3, GDF9, ATP5F1A, THRA, WDR24, HDAC5, SETD6, POLG2, FOXK2, SOD1, IMPA2, RPS12, HIBCH, TMX2, METTL4, PXDN, BAG1, S100PBP, IRAK1BP1, OLFM3, ZNF774, WIZ, NDUFAF7, HSD3B7, SLC1A5, ZSCAN2, DIS3L, NOP56, CMTM7, CKMT1B, LRRC27, USP30, VAX2, SERPINB10, SMN2, KLHL3, TNK1, ING4, DNAH11, ATL2, GPR63, BAK1, JMJD7, CPLANE2, PPP2R2D, SPECC1L, B4GALT5, RPS23, C8orf76, RETSAT, TNFSF11, ELL3, CSAD, KRT12, BORCS6, PLIN4, LPIN1, GTF2H2, ZNF768, HLA-DOB, THEM6, BMP2, EAF2, PCDH15, ADRB2, MED24, ZNF397, MRI1, OSGEPL1, NUDT3, ZNF44, ZNF174, RELL2, CST3, CAVIN2, PTCD2, ETV4, ZFP92, DSC1, CLDN15, BRD7, GGA3, OGFOD2, ANAPC11, TRUB2, SNED1, RPL4, ANXA2R, KHDC4, ETFRF1, STEAP4, CASKIN2, RPL22, DHX29, PITX1, GRAMD4, APBB3, THAP11, CRTC1, ID4, TMEM177, GFM2, ATP5IF1, CCDC169, DBT, ZC3HAV1L, ZFP90, NECTIN1, ITPRIP, SIRT6, RNMT, KRTCAP3, MKS1, PCBD2, USP45, MFAP3, CRYBG2, ZFY, MTIF3, TEX2, SRCIN1, ST14, CDH26, TXNDC12, ARHGEF16, GPS1, RPL24, SPANXB1, MTSS2, MCCC1, XRCC4, GSAP, FRAT2, RPL11, APBA3, THBD, CKS2, ELP2, TEN1, SCO1, C18orf21, VAV3, MRPL44, TFDP2, KDM1A, MPZL2, FLRT3, FGD5, RPL12, PLEKHN1, ADIRF, C1orf162, GMDS, GLI4, CLDN7, PABPC4L, SLC7A14, TMEM161B, CD82, SFXN1, TGIF2, ANAPC7, GM2A, EVPLL, IL12A, HSD17B4, PCID2
Column: 41598_2017_19010_MOESM6_ESM.xlsx-Coding-Unnamed_16
Caption: the DEGs for both p-values and q-values into protein coding genes (PCG) (Supplementary Tables **4A**)  Supplementary table 4A

Genes (2341): PSMD8, ARHGAP35, LACTB2, MECOM, SPEN, FMN2, PAPPA2, MED25, GUSB, DENND3, PGM3, CRPPA, SLC2A4RG, NCAPD3, SLC71A2, ARHGEF33, HAUS5, GMFG, JAM3, PDGFA, ATP6V1H, ROBO4, PIERCE1, PCBP1, MAP3K12, PPP2R1A, ZNF611, FCRLA, SURF4, MICALL1, AAK1, AKAP11, DNAJB11, SLC4A8, TAB2, CCDC7, SFTPD, PURB, HDAC1, USP1, TSGA10, NDUFAF3, NOCT, HACE1, FAM3C, ZNF646, PRKACB, MUC7, TFG, YKT6, CCR7, CHFR, TENM3, TMEM39A, CEP112, EBF3, EMP2, SNX19, E2F1, NEFM, GLCCI1, AP1G1, ZNF180, EPN1, DYNLT2B, CLPTM1, ERFE, TRIM24, CCDC102A, ARHGEF17, FNBP1, POU2F1, MFSD11, ZNF521, LYPD1, ARSG, CMTM6, PPP3R1, WDR62, NFKB2, WSB2, VEZF1, PSMC4, VAT1, COMP, SLC25A16, TMBIM6, ETS1, KIF18A, SCRN1, MOB2, PLCG1, ZNF765, TCFL5, NECAP2, TIPARP, CHID1, TCEAL3, MKLN1, ZBTB41, KCTD10, PGAM2, SERPINB8, SLC36A4, GOSR2, PIN4, CKAP2, PPP1R15A, PFN4, SUSD4, CRTAC1, BCL10, SYT9, SEC62, XPO1, VMA21, CDH11, IMPA1, SIN3A, DNAH10, CDON, ALKBH6, XRCC1, FAR1, PHF3, PDCD6IP, SPACDR, PLCD3, ARHGEF3, SLC25A24, WDR76, FBXO11, EML4, ZFP30, ARMC9, STK38, FAM229A, WBP1L, TOPORS, GOLT1B, NBPF15, RSPH3, KCNE3, MAP4K4, OBI1, LAMB3, PICALM, VWA5A, SCAF8, ALS2CL, USP35, GBA3, PPM1B, FN1, FUS, SMAP2, NCOA2, BRD10, FGD6, UBE2W, E2F8, TMEM167B, XKRX, STAM2, SARM1, ASL, STXBP3, TSPAN9, MMS22L, BARD1, PEAK1, MAGT1, TTYH3, RGL1, HERC4, TRAF6, RABGAP1L, BMAL2, SHROOM1, AMZ1, MSTO1, QKI, ALDOA, ZNF638, ZDHHC7, MUC15, GGN, NHLH2, TBC1D23, RNF38, LRRK2, PABPC5, MFHAS1, RBMS3, GINM1, STT3A, PKNOX1, HERC3, SLC15A4, RBP1, ALG12, KRTAP2-3, NLRP10, CNPY4, TESPA1, NOX1, BRPF1, NETO2, GGH, IRF2BP1, TNFSF12, GABPB2, TPGS1, SHB, TSG101, ITSN1, TAF6, MYO3A, GJB2, CTNNB1, ROR2, RFFL, TALDO1, COQ10A, RTF1, CCDC184, PI4K2A, NRK, SH3BGRL3, FAM20B, CNEP1R1, CAT, SEC23IP, KATNAL1, TEKT4, FRMPD4, KATNAL2, TMEM50B, EPB41L3, EHBP1L1, FTSJ1, VCL, FAM194C, CCNDBP1, ARL13B, RHPN2, RNF11, PKN2, UBE2Q2, OBSCN, FAM228B, URGCP, PDLIM5, USF3, ZER1, YIF1B, CHMP1A, GGNBP2, ADAM17, AGT, COMMD8, PALM, TTC21B, GYS2, ITPR2, SENP1, SLC35A5, ARHGEF1, CHMP4B, BMPR2, UBQLN2, BCL9L, DHX34, AGO3, NDUFA1, RUFY2, MDH1B, CAPNS1, FOXD2, SUPT5H, PPP2R3A, DTX2, FXYD7, TPCN1, SNIP1, TRPC3, LRCH3, GLG1, TAF1B, TTC3, GABPA, MAP4, SPIRE2, RAB23, ZBTB8B, ADAM22, LATS2, ZNF79, LIN54, DCUN1D3, HCFC1, CASP2, RECQL, ITSN2, MGAT4B, VOPP1, SLC12A4, ZNF222, COPB2, CAPSL, BRI3, ADAMTS16, EML6, ST6GALNAC6, HYCC1, PBRM1, RRM1, BAHD1, SLC45A1, SUV39H1, GRK3, LANCL2, COPA, RAB11FIP2, ABCB4, FAM149B1, WRNIP1, ZNF84, CDK2, ZNF446, SCAND3, MAML2, NCOR2, FAM13B, STK17B, DPP8, CHMP2A, SLC60A2, SDK2, CORO1C, STK4, CASK, CANX, BIK, SAMD4B, RNF216, CNOT3, EBP, ZNF687, ENTPD4, U2AF2, CYB5R4, ERG, MCM6, CIC, PCDHB2, AP1S2, LRIG1, FBXO28, ZNF497, USP42, DNAJC3, ELK1, NIPAL1, COL4A6, LEF1, PPP2R5B, ACTG2, BMI1, CRADD, SIPA1L3, TBC1D2B, HOXD3, PLPP4, RPS6KA3, BIRC2, CACNA1C, CAVIN1, CYB5R3, AKT2, MTMR7, B3GALT1, ANKRD28, POGZ, CLN6, NSF, FLNA, RASGEF1A, FNDC10, ZNF480, BET1L, RAB6A, RAB27A, CAPRIN2, LUZP1, OPA3, TFAP2E, ROCK2, PITPNM2, COQ8B, SARDH, EIF4G3, STX4, DDAH2, LTN1, SMC4, DLC1, RIOK3, LASP1, C17orf67, NSMCE3, PPP2CB, BCAP29, ATG12, WNT3A, UCHL3, CMAS, IGF1R, COPG1, CNNM1, MOSPD3, N4BP2, FOSL1, RBM3, RC3H2, ZFP28, NEDD4L, PTPN12, SAE1, S1PR3, ATOSB, LIMA1, ACAP2, SVIL, SCARB2, SRSF9, SMC1A, RNF6, ANGEL2, METTL25, RBPMS2, NAV3, PCDHGA3, TRIP4, KIF5B, ARHGAP33, IFNAR1, ZFAND2A, PCNX3, TSR2, ZC3H11A, KHDRBS1, TXNDC11, SAMD14, CCNI, GPAT4, NET1, KAT6B, SRGAP1, ZFAND5, ELAPOR2, TYRP1, FAXDC2, ELOVL5, DEPP1, ATG2A, TMF1, NR4A3, ADAM8, RESF1, DYRK1A, VANGL1, CREBL2, ZNRF2, TNRC18, ZC3H12C, RAP1B, KNTC1, SPTBN1, DNAJC1, RAP2A, ZNF567, APIP, PIP5K1A, DONSON, CNN1, ANXA11, ZNF304, MED12, MON1B, LMBRD2, RHOU, LRRC43, LPIN2, CORO2B, PCDHGB2, PRRT2, MYPOP, KNL1, PPM1E, SSC4D, OSTM1, FHIP1B, FUT1, FAM171A2, ZNF703, FADS3, ZNF879, HIPK3, ATF2, PAOX, ODF2L, ZNF655, CKAP4, ZFAND3, C8orf58, FGF1, NAB1, WNT9A, PKIG, CCRL2, BGN, HDGFL3, ANKRD27, GALE, SNAPC3, HDAC6, PIGM, APOOL, KPNA4, EPM2AIP1, GCKR, PCBP4, PTGER4, DNAAF8, FAAP24, ANKRD61, FBXO3, NF1, CBLL1, SEMA3A, NSDHL, LIN37, DCUN1D1, FGFR1OP2, LRRC39, AKT1S1, GANAB, PTP4A2, TTBK2, PROSER3, ALDH18A1, SP3, FAM43B, CDHR5, SCN8A, ZNF516, WEE1, SAP130, RPS27L, SVBP, COX6B1, CD99L2, PHF13, RNF168, NKAP, EFNB1, NOMO2, RUNX2, NEGR1, MGAT1, STEEP1, MAGI3, LIG4, CCNL1, RALGPS2, BIRC6, KMT5B, EGLN1, RNF113A, CXCL3, ITGA3, SCAF4, SLC35G1, ETNK1, RABL3, ACTR2, UAP1, PRPF3, KANK2, SLC43A3, KIAA1586, NPLOC4, MOB4, TOP2B, ROGDI, ESCO2, SMARCD3, SRSF2, THRB, KDM2A, SGTB, BLOC1S3, GNA12, ARL6IP1, LRRC46, MAP3K11, TMEM170A, STX12, STXBP5, CUX1, TNFRSF1A, RAB3B, BLTP3B, MED21, ZDHHC20, EFHC1, C1orf185, CNRIP1, MAP7D3, EVA1A, RASSF7, EDEM1, MYO7B, FERMT3, PIK3CD, SCN1B, GFRA1, VEGFC, NCBP1, TRAPPC14, FGD2, CUBN, LEMD3, ARHGAP39, UBE2Z, RRAGC, PDZD8, CAVIN4, PSMD10, SGO1, IL34, H6PD, SPON2, UBA2, ASAP2, TCTN2, GNAL, TIGD2, DNTTIP1, TIMM10B, MTMR6, ACER3, TADA3, CHRM4, RALY, PPM1K, SLC25A14, TSPAN4, TSC2, MROH6, SUCO, CCDC80, ACTA2, DGCR2, INAFM1, UBASH3B, LIAT1, GBF1, ANKRD11, PJA1, ZNF697, SLC30A6, BRD9, CDK2AP2, UXT, PLA2G7, LHFPL6, MED22, C2orf69, ISOC2, UHMK1, FBXO7, ATG7, TMEM127, CUL2, CHMP3, PTOV1, FIZ1, ATN1, CHST11, CLSPN, CLEC16A, RHOQ, CPQ, KCTD20, DLG2, NAB2, PSMD11, CTSB, PNPLA8, SPSB2, ATP2A2, SCAMP5, SLC25A1, PTK2, KCNMA1, GJC1, SDE2, LNX2, GORAB, GPR161, BEND6, ZC3H3, TPM1, CCP110, SOAT1, OSBPL8, SELENON, IRAK1, PDLIM7, FDCSP, LAMP5, C16orf46, STK40, UBA1, DNAJC5, RNH1, ERCC6L2, MARK4, STK10, NTF3, TAF1L, RABL2B, ZNF737, ZNF329, ZNF568, RHOA, TASOR, DNAJB12, POLD1, PLPPR1, RIC8A, WASHC4, SFT2D2, ZKSCAN2, HMCN1, TPTE, ECM1, CLTC, EFCAB14, AMPH, GAD1, RNF115, DNAH1, GTF3C6, PLEKHA5, IFNAR2, TTC21A, ALDH9A1, ZSCAN22, UGDH, RUNX1, ANTXR2, MICAL3, NRG4, DHX9, CDC50A, ARGLU1, TRIM37, CAV2, SP9, COL19A1, SP2, HUS1, MAOA, SNX21, NMT2, NEUROG2, RHOB, MMP19, LAMA3, DCK, SNAP29, FAM222A, MYLK4, ANOS1, HSP90B1, OSTF1, LMO7, MAN1A2, SRSF1, TMEM204, TBK1, DISP1, DYNLRB1, GINS4, PDZK1, CCDC158, LRRC14, KIRREL1, ZNF532, IRAK4, EXOC6B, NFKBIB, ANLN, MASP1, ELP4, HCLS1, PRLR, NOSTRIN, GULP1, TCAF1, SLC35F3, GATD1, DNAJC16, WNT5B, MYO1C, H2AZ2, PAN3, SLC39A4, PHLDB1, RSF1, CWF19L2, SOCS5, G3BP2, EGR3, WDR13, CYB561D2, MON2, CTSW, TGFBR2, AP3M1, KLHL5, CMPK1, MYH15, CRYBG3, TMBIM4, ZNF776, CHSY1, CDCA7, HIPK4, PTPN23, ERLEC1, NR2F2, SNTB2, MMP9, IL32, ITGAV, BTBD10, CPA3, DIAPH2, CD180, RNF2, CLIC4, PPP2R2C, KDELR2, IFT88, TMEM255B, ZNF787, PTPRD, LRRC40, FSIP1, VRK3, STAG3, GEMIN7, EIF3F, LYST, BCAP31, CENPI, MMGT1, ETV3, LIN7B, SLC9A2, ADAMTSL5, PPP3CB, MSR1, CLTCL1, ZNF525, MYO5A, TCEAL2, DIS3, GALNT4, CACNA2D3, TCP11L1, ESS2, OSBPL5, RCOR2, DIAPH3, LAMP1, CDK6, ALG13, RAD54L2, MORF4L2, ENOX2, SF3B4, EDC4, PXN, UBQLN1, AKAP12, RAB22A, EID1, SMURF2, ANKRD62, LAP3, RABGEF1, S100A10, TPM3, SFR1, SMARCA2, RAB5IF, SEMA4F, PRH2, SPG7, DNAH2, FAM111B, LYPD6, SCN9A, CEP295, RNF34, PPFIBP1, WWC2, STOML1, TCF25, FUNDC2, CYS1, ARHGEF35, TRADD, RHOBTB3, FCRLB, NAA40, RRM2, ACTB, LAMC2, ARL6IP6, MAP1LC3B, GALNT2, ANO5, DCHS2, DCAF12L1, KIF24, SRSF6, SYNJ2, CD63, ANKFN1, PLCL1, CXCL2, DCBLD2, TBC1D25, NEMP1, RUNDC1, ZFPL1, RO60, ZNF112, SMG9, GPR3, CLN5, PIK3CA, HAUS7, BBX, SLC39A10, DLG3, KIFAP3, WNK3, ATRNL1, THSD4, SLX1A, LETM2, SPINDOC, DLL3, AHNAK, NR1H2, ZNF628, KMT2C, EPC2, IFNGR2, ZNF441, ZFP91, LGALS1, ACAP3, RIF1, TAF9B, GFPT1, SDF4, TMEM234, DPY19L3, ZSCAN10, STARD3NL, DLX1, EDA2R, COQ10B, SFMBT2, GTSE1, GNL3L, USP9X, TRDMT1, OPHN1, SHISAL1, DPY19L1, BICC1, TPCN2, HOXB7, RASA2, EVA1B, ANKS1B, TTC28, HOXC4, CSRNP2, SAMD3, NECTIN3, TBC1D13, WDR7, KLF12, RGS17, ARHGAP11A, ITGB1, BCL2L13, ANXA2, RTKN2, TPP2, KLHL14, PRPF31, FERMT1, ARL4C, ZNF845, EHD4, SERGEF, RBM42, FEZ2, AR, TSC22D1, CRELD2, CLCN4, SLC61A1, B4GALT1, FER1L6, C7orf25, QTMAN, ZNF268, SMAD7, CCM2, ZDHHC9, DOCK1, CFAP43, SAMD5, CSNK1G1, RNF217, ABCC9, ZC2HC1A, MELK, CSF3, CIP2A, CFL1, IGF2BP1, XIAP, SNX15, VCP, USP8, RBM41, PCDHA6, RTL8A, WAPL, CHST14, GNS, FCMR, AGRN, SERTAD2, DUSP9, PIP4K2B, MAPRE1, SLC9A6, ZNF780B, TMEM39B, TTC38, MAP1A, USP47, POFUT4, TECPR1, ARHGAP21, TP53BP2, FANK1, MATN1, ELMOD1, FKBP9, LIPJ, NUP62, WIPF2, SNAP25, NFAT5, ROS1, C3orf80, FGF5, TTPA, CCND1, KDM5A, PLP2, DLGAP4, SMO, TOB2, NUBP1, SCYL2, ZNF26, SEC14L1, TOLLIP, ZNF324, LIPE, RFK, AQR, RAB33A, TRRAP, RPGRIP1L, HOXB5, IGFBP7, PDP1, SSH1, RARA, DLG1, RAB9B, PPP1R12C, SPRYD7, SCN3B, SHROOM4, MYORG, CST6, HLTF, CRKL, PIEZO2, HIGD1A, GXYLT1, GLA, TCF19, STK17A, LZTS3, PADI3, TMED4, STOX1, SPAG9, FUBP1, RNF185, RAB5B, ATXN7L3, CCDC157, MGAT5, DPF1, PLCXD2, UGGT1, SPATA24, DCBLD1, LNPK, LY6K, KLF7, YWHAH, TBC1D15, CHCHD7, ASB9, SLC12A5, MARCHF7, ZNF257, KEL, RBM45, TM9SF3, YWHAB, EPG5, TK1, CDC45, MYH9, BOC, EVI5, BIRC7, IPO7, ZNF846, AP2A1, PTGER3, MEX3B, PFKFB3, MTFR1L, SMPX, PDGFB, HNRNPUL1, POP4, TRPM7, PCDHB13, ZNF34, OXTR, ZNF280D, DRAP1, SNX12, BBIP1, PKDCC, KIFBP, VIRMA, IL23A, ZFPM1, ANO10, NOMO3, TRIM28, SLC2A13, NR2C2, VGLL2, NAP1L5, EHD1, AP4B1, CDH13, TNRC6B, MDFIC, TEX15, COPB1, FXYD1, L3MBTL2, PLXNB2, ZNF587, ARMCX5, CREB3L2, LTBP4, DUSP18, ATAD5, TMC7, ADCYAP1R1, CDH15, SOBP, LLPH, GRN, RASAL2, SRRM4, NCAPG2, WWP1, TWF1, YBEY, CHKA, RHOG, SLC35D2, FBXL3, GRK5, BPNT2, CDCP1, LRRC49, CDC42EP3, ZFX, STAU2, SLC25A18, EMD, UEVLD, DEGS1, TMEM158, KLHL9, SPRED1, STRN, COL17A1, PRKAA1, ARHGAP23, DNAJB5, OR52N2, DIXDC1, CITED2, GPR107, MYOF, CORO1B, DRC11, GPR75, RICTOR, MEF2A, RGCC, EMC3, AKIRIN1, LEPR, SEC61A2, FBXL2, TDRD5, RAB1A, PCDH12, ULK4, ZSWIM8, CACNA1S, ZNF850, BLZF1, DZIP1L, IPO9, SP5, ELK3, SCAF1, RBM12, CDSN, UBQLNL, RFTN2, TNF, KLHL7, POMP, SLC25A43, PHYHD1, ZNF140, EOGT, IGSF11, LIMS1, EHD2, NAIF1, KMT2E, MSANTD3, FBXO43, TAGLN2, SYNJ1, B3GALT6, EPHA8, ZC3H4, KCNN3, NOD1, ADPGK, RBM14, FAM193A, LHB, ERBIN, ARHGEF9, CHRAC1, NKRF, MAPK14, NRAS, PPM1M, ZMYM3, FCHSD2, ARHGEF11, CARD11, PXDC1, ACTL8, MBD5, KATNIP, BANF1, GAMT, AVL9, TOPBP1, AP5B1, GOLGB1, VCPIP1, PPP6R1, FAM47E, EIF2AK3, BRCA1, ARHGEF12, KBTBD2, GALNT7, PRDM2, PRKAG2, VSIG1, VPS37C, RLIM, HS3ST1, PLS3, HCN2, PKD1, SLC4A3, XPNPEP1, LRFN3, BRAF, TWSG1, USP12, MBD6, SLC5A3, ACTRT3, SLC25A37, LAMC1, GPR176, DBNL, STEAP2, CNTD1, C1QTNF4, ASXL1, ATP7A, STK11IP, CCDC190, LURAP1, SNAP23, NLRP5, CFAP57, VASP, WNT6, LIX1L, NEK7, NAPG, ADD3, USF2, TMEM9, GSK3A, RB1, GGACT, RET, CCDC9, SMARCC2, HPSE, KCNAB2, POT1, NT5E, DOLK, VMA22, TGFBR1, WASF2, CACNB4, GUCY1A2, RAD9B, FARP1, UFD1, CPED1, ZNF513, GNG10, ZNF862, TAF15, PTGFRN, HSPA13, NME7, TMEM263, KPNB1, AFF2, ACO1, CTSA, CCDC18, GPR146, ZNF445, EIF4G2, VPS26A, SLX4, HOXC13, PEX26, TMEM97, DGCR8, AMOTL2, CDC42EP2, CDC16, IGDCC4, FIGNL1, GNB1, RAB6C, P2RX6, ZNF605, SMG5, INTS6L, AAAS, THAP8, SCARF1, STT3B, XG, SF3B1, TFPT, VTN, MIGA1, SYNE1, SEC16A, CAPRIN1, TANC2, RNF215, PHPT1, HIP1, FAT1, RNF103, ZNF444, USO1, ZC4H2, TRAF2, ZNF70, STAM, AGTRAP, CDK19, TCF7L1, ENC1, CCDC74A, MANF, PRR12, PLCD1, ZNF823, PACS1, ESYT3, GDAP2, HPD, GLRX2, ZNF574, CORO7, GLIS3, GCNT2, GNB4, ZFR, CCDC14, LENG1, MAN1A1, SMAD9, PAK2, SRGAP2, NPAT, NPTN, ARHGAP12, MECP2, HSD17B11, NAP1L3, PIP4K2C, PTHLH, PSMC2, PRPS1, ATXN2, SPMIP8, HDAC10, PCBP3, MACO1, ANKIB1, EVC, TJP1, ZNF620, MAGEB17, SYMPK, FLOT2, CSTF2, TFAP2C, RBM43, TAF13, TLCD4, ATP2B1, GPKOW, B9D2, ARMC8, UNC5D, PCYT1B, TRIM8, MAMDC2, USP54, TCF4, F8A1, RIMS2, AKNA, PPP1R2, STK36, GPSM3, CREM, RIPPLY3, PDGFC, MPZ, TUSC3, WASHC3, KIF6, SLC27A1, SGCG, CERS5, ADAM10, SEC31A, MFSD1, PRR11, ICE1, PAK4, TAF10, GXYLT2, TAX1BP1, PHF6, PLCB3, TOR1AIP2, LYN, L3MBTL4, ZNF22, ZNF586, ZNF285, ABR, UPF3B, RRBP1, EID2, MSN, STON1, SCP2, ARCN1, SNX7, TBCB, LRRC63, NRBF2, IFFO1, PSMD13, IQGAP1, KCNE5, APEX2, MAMDC4, ARPC1B, PCTP, CELSR3, STAT6, RSBN1L, TGOLN2, FZD8, ADAM9, MAPKAPK2, ARHGEF10, CAND1, FAM111A, RC3H1, MRTFA, NRBP2, TK2, TIMM17B, CCSER2, RALB, RAB18, MSH2, ERC2, GTF2F2, HMGA2, UBE2A, TRAK1, INSC, CNTNAP5, LAS1L, DCLK1, SNPH, DCLRE1C, IQSEC1, INAVA, MCM8, PNKP, SORCS2, ATXN7, DRC8, PAG1, RAMP1, PHF8, APP, FES, CD163L1, CYP4V2, ZNF543, BACH1, TXNDC9, CAPN2, PRDM6, MYH11, CALHM3, PVR, LCOR, NR2C1, PTCH1, PI4KA, TMIE, CYP20A1, NPHP3, HTATSF1, SRCAP, TMEM9B, MET, MYOCD, RERE, CRMP1, RIPOR1, B3GLCT, SERPINB6, TGFB1, MICU2, MORF4L1, GDNF, CEP162, COL11A1, LGR5, PCDH7, CLXN, IL10RB, CALHM5, PYURF, FBXO15, AVPR2, WDR97, GJC2, PRKCA, KIF4B, TLNRD1, ATG4A, SANBR, SELENOW, ADD1, ST8SIA6, ELN, CCR10, TCEAL1, CLDN12, THEM5, ZBED6, HBEGF, LAGE3, LSM14A, SDCBP, TMEM131, ARHGEF7, JMJD1C, ARMC5, MSH6, HMGN2, HHIPL2, LMLN, CLU, ABHD2, GNAZ, LZIC, TMTC3, RIMBP3C, H3C8, MYOM2, CGB7, STX3, RIMKLA, CENPB, MSLN, A2ML1, IL31RA, ARID4B, SCARA3, CEP135, ZNF132, SLC35C1, SPAG17, PHRF1, TRNAU1AP, UBE2D4, RBMX2, SATB2, STK32A, GEN1, PIGT, CLIP2, GALNT1, KCNC3, CDK15, ANK1, FOXK1, CAP1, STK35, CHML, TM7SF3, PLXNC1, TRAM2, RNLS, PRKAR1A, ALX4, ANKRD53, NASP, TRAK2, MOB1B, TTC14, CCN6, HDAC8, SLC24A3, SEPTIN7, DDX3X, BTG1, ANKLE2, MPHOSPH9, WTAP, ZYG11B, IRF3, RNF113B, SLC30A8, ZNF407, NDRG1, ZSWIM6, SC5D, GNAS, IFT56, MCOLN3, ZNF707, SNRNP27, MED15, TAOK1, FZD1, NLRP14, TBC1D12, SLC22A4, GPX8, ATRX, NKX2-5, CDC27, UBXN4, C19orf47, HNRNPU, NIBAN1, INPP5F, MAMSTR, JAKMIP2, BRPF3, PEA15, TMED9, NANOS1, FOXJ2, SMC5, LYPD3, STK39, CDC42, SPIN1, FBXO27, DYNLRB2, FSTL5, KCNJ15, DNASE1L2, ACTC1, SETD1B, IL1RAP, VBP1, ZBTB3, TBC1D8B, DNAJB2, ARL1, NUAK1, TMEM86B, CALU, UBA6, SON, ZSWIM5, BCL9, ZBTB20, PPP6R3, RAB5A, RLF, LRRC8C, SENP2, ANO6, P4HB, ERF, RAB13, GSDMD, ZNF699, DNER, CALM2, ST3GAL2, TLK1, CCDC107, WBP2, FKBP1B, CDK13, ZNF728, STRBP, NCKAP1, VPS41, ABHD11, HABP4, DOCK5, ASXL2, USP33, PIWIL2, FAABTP, PGRMC1, MIER1, KIF5C, MBNL3, HIPK1, RAP2B, PNPLA2, FRMD8, CHIC2, RELA, AXL, ARHGAP17, SOD3, TACC1, NTAQ1, POLR2L, ARF3, HERPUD2, HAUS2, PGBD2, REST, MAPK8IP3, TANK, GAP43, ASPH, STARD13, UGP2, TRIP12, CDS2, CSF2, VAV2, HGSNAT, FAH, SEC61G, TRIO, PACSIN2, HMGXB4, MINPP1, COL27A1, OAZ3, SLC25A30, GRPR, RIPK1, PGBD1, TM2D2, FMR1, SLC37A2, CRISPLD1, CTTNBP2NL, CEP97, LRP12, FAM50A, CSPG5, MEOX1, CYTH2, S100A11, CLTA, HSPA5, SLC16A2, MAVS, PHLDA2, ERCC1, GGCX, C5, STX2, MYL6, ZNF227, HSPH1, APLP2, ZXDB, GK, SPTY2D1, GRIP1, ZXDA, CCDC93, TRIM3, RAB40A, SGCE, ZNF674, IGSF1, GPR17, SMURF1, RAC1, VEZT, POU2F2, MAP2K1, EP300, SLC35A2, ERGIC2, ABTB1, ZNF549, KIF4A, ARPC4, MAPK8IP1, SUN3, KLHL15, CDC14B, ZDHHC5, CENPN, GPATCH1, FAM228A, AGO1, SP4, CCNYL1, CARD9, CCDC122, CD302, SERTAD3, CDC6, LARP6, HSF1, ZNF800, INPP4B, CCDC22, CCDC85B, PIP4K2A, CDC42BPA, CDIP1, EPDR1, APOA4, ADNP2, ARPC3, ALMS1, C11orf68, RHBDF1, QRICH1, DHDDS, DAP, FOLR1, ACVR1C, WNK1, DET1, RAPH1, OGA, CBFA2T3, EMC10, MAGEA11, WDR19, BTBD8, SESTD1, IKBIP, LAT2, UVRAG, ZNF565, KRAS, CDH2, SLC35A3, USP31, PITRM1, KIDINS220, ABRACL, C1GALT1, ZDHHC17, MAP3K2, SLC24A1, SUZ12, CEP164, SLC35F5, AIFM2, HOXD1, U2AF1L4, MLEC, ARF4, SAR1A, CEP89, MAGEE1, SNX13, GOLM1, BBS9, ACVR1, PSTPIP1, VAMP3, CTTNBP2, PDZD11, RASGEF1B, ASB7, KBTBD8, TUBA8, NECAB1, TNKS2, RTN4, CD151, EFNB2, EGR4, CLSTN1, LIG1, ALS2, CASP14, IFT52, RAB11FIP5, OTUD7B, CFAP184, ANTXR1, PHLDA3, CREB1, PDE4DIP, EXT2, MB21D2, PDK1, CETN2, BHLHE41, TESK1, ADAMTSL1, EXOC1, ZNF587B, SNAI2, IFT25, INIP, PDS5B, GPR180, FPR2, AFAP1L2, IKBKG, C3orf70, TMPO, PGM1, NONO, PRAG1, IFT70A, EYA2, GNAI2, REEP3, PPP1R12A, RPN1, RNPEPL1, JAK1, SIRT2, ILRUN, PDCL, CTR9, SLC39A14, FRS2, ZYX, TOR1AIP1, RBFOX2, BTD, ZBTB38, LY96, BCL2L14, CCN2, AS3MT, ADAMTS6, TSEN34, RAB21, CXorf38, ZNF526, SPRING1, INKA2, NUP62CL, ZNF487, FZD2, MINDY3, PLXNB3, ZNF367, EFHD2, MBNL1, LIN7C, ASAP1, RGS9BP, ATF5, BCAR1, TUBB3, PLPPR2, CCDC191, NPC1, PKIA, EFCAB5, RBM20, LRMDA, CDC73, MED13L, PSIP1, DNAAF3, CTHRC1, NOTCH2, SLC10A3, PIP4P2, NFKBIE, IL13RA2, MOB1A, TMEM14B, CBFA2T2, TSPYL4, RAP1A, B4GALT7, TMEM184B, MSRB1, CCDC39, CNPY3, EZHIP, CYTH1, INPPL1, ATG5, DDAH1, CCDC3, REPS2, LPAR4, JOSD2, IL1B, IRF2BP2, CD44, DNAH6, STAG2, MCM10, USP6NL, PPP2R2B, BAX, FBXO46, INSYN2B, ACTR8, TNRC6A, DHX40, CALM3, NEK4, ZNF614, CDK16, GLB1L, HOXA2, GPD2, NAP1L4, HUWE1, KLHL35, ERCC5, SMC3, FUBP3, TRHDE, DOCK11, BRIP1, PPP1R13L, MTCL2, UBL3, PDZRN3, ZFP82, FAM110B, MYOM3, MBTPS1, AP2S1, KCTD17, CCL26, FIRRM, GOLGA3, GNMT, DCDC1, MAP4K2, FKBP7, CEP170, ERMAP, TUBA3C, ENPP5, RBM12B, MARCHF8, QSER1, ACBD3, LDB2, ERCC6L, MAPK7, PDCD5, LMF2, MKRN2OS, RAPGEF1, IGFN1, UBXN2A, PANX1, SUMO3, KCNAB3, XKR9, STIM1, TMEM165, MGLL, CMIP, STAT2, GNPTAB, SERINC3, XKR8, SSC5D, GOLIM4, MTMR11, NUP98, TLCD3B, HS3ST3A1, INCA1, PIK3C2A, IQCK, IGBP1, BTG3, CHODL, BNIP2, BRCA2, BZW1, ATP11C, CDYL2, CBL, MARCKS, ACTN2, ENTPD7, BTN2A2, DLX2, KIAA0232, SMC1B, FGFR2, SORBS3, MGAT5B, ZDBF2, FRY, ARPC5, SETX, RMDN2, PRR14L, RPA3, BCL2L12, EPHB1, KDM8, LOXL1, CFAP161, ILK, PLOD3, ASRGL1, PHLDA1, EGLN2, STMP1, TOR1A, CAPZA2, LIMK1, SBNO2, YPEL4, NEURL1B, CNN3, ADAM28, KCNS2, ING2, C19orf33, CNTN5, BMPR1B, MXRA7, TMTC1, IGFBP1, RCAN2, CPEB1, OSBPL6, MAD1L1, MCM5, RPS6KC1, PIEZO1, MASTL, TMEM248, PPP1R37, TMEM132B, SFMBT1, TDRKH, BSDC1, BLK, NTNG2, CRCP, PNRC2, BAIAP3, MCFD2, HTR2C, WDR1, NXPE3, BTN2A1, NACC2, DSEL, YY2, ACTR3, TTN, EPB41L4A, EMILIN3, CHST12, ATM, ZNF432, SLCO2A1, NAPA, TEAD1, SHOC2, HLA-DQB1, POLM, KIF23, GTF2IRD2B, AVPR1A, ZNF260, PSMD1, MST1, ALG11, NFATC2, NAGK, MICAL1, TAOK2, CABLES2, TNFRSF12A, PLEC, SENP5, MYBL1, NOMO1, CRISP2, TATDN2, CANT1, AFF3, DZIP3, SLC35F6, TMEM217, OSR1, FUCA1, NFRKB, MAP1LC3B2, ARFGEF1, ABL2, TRAPPC10, RHOBTB1, IGFLR1
Column: 41598_2017_19010_MOESM6_ESM.xlsx-Coding-Unnamed_18
Caption: the DEGs for both p-values and q-values into protein coding genes (PCG) (Supplementary Tables **4A**)  Supplementary table 4A

Paper: PMC5792437 (part 24 of 66)
